Gene lists read by software from the paper's tables and supplementary files (Rummagene). Names were converted to human gene symbols, whatever the organism studied; row order is not kept.

Genes (13): ACADSB, SLC3A2, SLC1A5, SLC7A7, BCAT2, ACADS, SLC7A5, BCKDHA, SLC7A6, SLC38A1, SLC6A19, BCKDHB, SLC1A1
Column: main.nxml-Table_8-Item; mmc1.docx-6-Item

Genes (5): ACADS, BCKDHA, BCAT2, ACADSB, BCKDHB
Column: main.nxml-Table_11-Item

Genes (15): RPS5, RPS27, RPS17, RPS24, RPS21, RPS13, RPS25, RPS19, RPS23, RPS15, PSMD1, RPS16, RPS18, RPS26, RPS20
Column: mmc1.docx-0-Sample

Genes (14): SLC38A1, SLC6A19, BCKDHA, ACADS, BCKDHB, SLC3A2, BCAT2, SLC7A6, SLC7A5, SLC7A7, ACADSB, SLC1A1, TPH1, SLC1A5
Column: mmc1.docx-1-Gene_name

Paper: PMC11872668
